Gene lists read by software from the paper's tables and supplementary files (Rummagene). Names were converted to human gene symbols, whatever the organism studied; row order is not kept.

Genes (7): ANK1, ANK2, ANKK1, ANKRD16, ANKRD29, BARD1, CDKN2A
Column: molecules-27-00423.nxml--Gene_Name
Caption: of melanoma, non-small cell lung carcinoma, and head and neck tumors, as shown in **Table 3**  Variations associated with the most conserved positions of the ankyrin motifANKRD2921ANKK143ANK11715CDKN2ABARD1ANK2ANKRD16

Paper: PMC8781854
